Source: Rummagene, which extracts columns of genes from supplementary tables. Genes are given as human symbols even where the study used another organism, and not in the table's order.

Genes (5): ACP5, CTSK, FOS, GAPDH, OSCAR
Column: TEMI_11_2086069.nxml--Gene
Caption: of interest − Ct of housekeeping gene. All primer sequences used are summarized in **Table 1**  Primer sequences of the analyzed genesGAPDHACP5FOSCTSKOSCARATPV0D2

Paper: PMC9225750
